Paper: PMC13571128
Source: Rummagene, which extracts columns of genes from supplementary tables. Genes are given as human symbols even where the study used another organism, and not in the table's order.

Column: v1.xml-Table_3-Marker; v1.xml-Table_4-Marker
Genes (6): IL10 IL2 CRP IL13 IL4 IL6
